Paper: PMC5353675
Source: Rummagene, which extracts columns of genes from supplementary tables. Genes are given as human symbols even where the study used another organism, and not in the table's order.

Column: srep44558-s2.xls-SHSY5Y_Cells_nitrosoproteome-Gene_Symbol
Caption: Supplementary Table 1
Genes (209): ABCE1, ACIN1, ACLY, ACTB, ACTN4, ALDH18A1, ALDOA, ALDOC, ATP12A, ATP1A2, ATP1A3, ATP1A4, C1orf87, CAD, CALR, CASP3, CASP6, CCDC87, CCT5, CCT8, CFL1, CKB, CLTC, CNBP, COPB1, CS, CTTN, DARS1, DAZAP1, DDX17, DDX39A, DDX5, DNAH14, DNAJA2, DPYSL2, EBF2, EEF1A1, EEF1G, EEF2, EIF2S1, EIF3C, EIF4A1, EIF5A, ENO1, ENO3, EPRS1, FBL, FKBP4, FLNA, FLNC, FSCN1, FUBP3, GLUL, GNB2, GOT1, GOT2, GRWD1, GSPT1, HDAC1, HNRNPA0, HNRNPA1, HNRNPAB, HNRNPD, HNRNPDL, HNRNPF, HNRNPH1, HNRNPK, HNRNPL, HNRNPLL, HNRNPM, HNRNPR, HNRNPU, HSP90AA1, HSPA1A, HSPA2, HSPA6, HSPA8, HSPD1, HSPH1, IDH3B, IMPDH2, KHSRP, KRT1, LDHA, LDHB, LDHC, LGALS1, MAPK1, MCM3, MCM5, MCM6, MDH1, MDH2, MYH10, MYH9, NME2, NONO, NUP155, NUP188, OLA1, P4HB, PA2G4, PABPC1, PARK7, PCBP1, PCBP2, PCK2, PCNA, PEX1, PGAM1, PHGDH, PPIA, PPM1G, PPP2CA, PPP2R1A, PRDX6, PRPH, PSMD1, RAB1A, RAB2B, RAB35, RAB4A, RAC1, RACK1, RAPGEF2, RCC2, RPL10, RPL11, RPL12, RPL13, RPL14, RPL18, RPL18A, RPL23, RPL3, RPL37, RPL4, RPL9, RPN1, RPS11, RPS12, RPS15A, RPS16, RPS17, RPS2, RPS20, RPS27L, RPS28, RPS3, RPS3A, RPS4X, RPS5, RPS6, RPTOR, SASH1, SEC13, SEC31A, SERBP1, SF3B3, SHMT2, SLC25A4, SLC25A5, SLC25A6, SND1, SNRPB, SNU13, SPINK5, SPTAN1, SRRT, SRSF1, STIP1, STRAP, SYNCRIP, SYNJ1, TCP1, TLN1, TLN2, TOP1, TOP2A, TPM4, TPP2, TUBA1A, TUBA1B, TUBA1C, TUBA3C, TUBA4A, TUBA8, TUBB, TUBB1, TUBB2A, TUBB2B, TUBB3, TUBB4B, TUBB6, TUBB8, U2AF2, UBA1, UCHL1, USP5, VAT1, VCP, VDAC2, VDAC3, VIM, XPNPEP3, XPO1, YWHAB, YWHAG, YWHAZ
